Paper: PMC12659515
Gene lists read by software from the paper's tables and supplementary files (Rummagene). Names were converted to human gene symbols, whatever the organism studied; row order is not kept.

Column: 12935_2025_Article_4055.nxml-Table_1-Protein
Genes (10): A1CF ELAVL2 HNRNPA1 HNRNPH2 HNRNPH3 PTBP1 PTBP3 RBM15 RBM15B SEC63

Column: 12935_2025_Article_4055.nxml-Table_2-Target
Genes (10): ABL1 ACTG1 ADCY3 AK2 ALDOC ARHGDIA ARRB2 ASCL2 ASPH CAPN15

Column: 12935_2025_Article_4055.nxml-Table_3-Proteins
Genes (10): ABL1 ABL2 ACER2 ADCY10 ADRA1A ADRB2 AKT1 AMBRA1 ATF6 ATG101

Column: 12935_2025_Article_4055.nxml-Table_3-Unnamed_1
Genes (10): ATG12 ATG13 ATG14 ATG16L1 ATG2A ATG5 ATM ATP13A2 ATP6V0A1 ATP6V0A2

Column: 12935_2025_Article_4055.nxml-Table_3-Unnamed_2
Genes (10): ATP6V0B ATP6V0C ATP6V0D1 ATP6V0D2 ATP6V0E1 ATP6V0E2 ATP6V1A ATP6V1B1 ATP6V1B2 ATP6V1C1

Column: 12935_2025_Article_4055.nxml-Table_3-Unnamed_3
Genes (10): ATP6V1C2 ATP6V1D ATP6V1E1 ATP6V1E2 ATP6V1G1 ATP6V1G2 ATP6V1H BAD BAG3 BCL2

Column: 12935_2025_Article_4055.nxml-Table_3-Unnamed_4
Genes (10): BECN1 BMF BNIP3 BNIP3L BOK C9orf72 CALCOCO2 CAMKK2 CAPN1 CAPNS1

Column: 12935_2025_Article_4055.nxml-Table_4-Target
Genes (7): ABL1 ATP6V1E1 GAPDH MTMR3 SQSTM1 TAB2 ULK1
